Paper: PMC8628421
Gene lists read by software from the paper's tables and supplementary files (Rummagene). Names were converted to human gene symbols, whatever the organism studied; row order is not kept.

Column: 12935_2021_2351_MOESM1_ESM.docx-0-Name
Caption: of HCC tissues/cells and paired normal tissues/cells were extracted using TRIzol reagent (Cat# No. **1**)  Additional file 1: Table S1. Primers used in this study
Genes (10): CAPRIN1 CDK1 DTL E2F1 ENAH FNBP4 GAPDH RAP2A SUB1 ZNF706
